Paper: PMC13540930
Source: Rummagene, which extracts columns of genes from supplementary tables. Genes are given as human symbols even where the study used another organism, and not in the table's order.

Column: v1.xml-Table_4-Nearest_gene_to_the_top_SNP
Genes (8): ABCD4, FRMD4A, HDDC2, MEIG1, PPA2, PTPN13, SPNS3, VRTN
